Gene lists read by software from the paper's tables and supplementary files (Rummagene). Names were converted to human gene symbols, whatever the organism studied; row order is not kept.

Genes (38): ATG4C, PLK1, PSMA1, PSMA2, PSMA3, PSMA4, PSMA5, PSMA6, PSMA7, PSMB1, PSMB2, PSMB3, PSMB4, PSMB5, PSMB6, PSMB7, PSMB8, PSMB9, PSMC2, PSMC3, PSMC4, PSMC5, PSMD1, PSMD10, PSMD13, PSMD14, PSMD2, PSMD3, PSMD4, PSMD6, PSMD7, PSMD8, PSME1, PSME3, RAD23A, RNF20, STUB1, UCHL5
Column: 10020_2019_106_MOESM1_ESM.docx-0-Gene
Caption: with the proteasome, mitochondrial respiratory electron transport, peroxisome and aminoacyl-tRNA biosynthesis signaling pathways (Fig. **1**)  Table S1. The list of genes present in the turquoise module. Table S2 The list of genes present in the pink module. Table S3. The list of genes present in the brown module. Table S4. The list of genes present in the red module. (DOCX 11 kb)

Genes (12): ACOT8, ACOX1, ACOX3, ECI2, EHHADH, FIS1, HACL1, HMGCL, LONP2, MPV17, PEX5, PEX6
Column: 10020_2019_106_MOESM1_ESM.docx-1-Gene

Genes (17): DAP3, LONP1, MRPL58, NDUFA13, NDUFA8, NDUFA9, NDUFAF1, NDUFB3, NDUFB6, NDUFS2, NDUFS3, NDUFS6, NDUFS7, NDUFS8, NDUFV3, SSBP1, UQCR10
Column: 10020_2019_106_MOESM1_ESM.docx-2-Gene

Genes (8): AIMP2, DARS1, DARS2, EPRS1, IARS1, LARS1, RARS1, WARS1
Column: 10020_2019_106_MOESM1_ESM.docx-3-Gene

Paper: PMC6676637
